Paper: PMC11552246
Gene lists read by software from the paper's tables and supplementary files (Rummagene). Names were converted to human gene symbols, whatever the organism studied; row order is not kept.

Column: KCBT_25_2425127.nxml-Table_1-Gene_name
Genes (8): PPIA, PPIB, PPIC, PPID, PPIE, PPIF, PPIG, PPIH
